Gene lists read by software from the paper's tables and supplementary files (Rummagene). Names were converted to human gene symbols, whatever the organism studied; row order is not kept.

Genes (15): PIK3R4, GABARAP, HSPA8, AMBRA1, LAMP2, ATG12, PIK3C3, BECN1, GABARAPL2, CHMP4B, ATG7, UVRAG, ULK1, ATG3, ATG5
Column: 1750-1326-4-16.nxml--Gene
Caption: At least **1**  Presence of autophagy related gene expression in neuronal tissueULK1ATG3ATG4ATG5BECN1PIK3C3PIK3R4UVRAGAMBRA1ATG7MAP1LC3GABARAPGABARAPL2ATG12CHMP4BHSPA8LAMP2

Paper: PMC2679749
